Paper: PMC12051277 (part 3 of 7)
Source: Rummagene, which extracts columns of genes from supplementary tables. Genes are given as human symbols even where the study used another organism, and not in the table's order.

Column: 12943_2025_2320_MOESM5_ESM.xlsx-S4_03_DEPs-Genes; 12943_2025_2320_MOESM5_ESM.xlsx-S4_03_DEPs-Gene
Genes (1352): MORC3, RDH11, CPNE1, MAP2K2, PLXNB2, DNAJC19, RAF1, LAS1L, RHBDD2, TBL1XR1, CYB5A, FAM162A, TMED3, TOR1AIP1, TADA2B, KIF2C, EFL1, PSME4, RANGAP1, MCCC1, CHMP5, SLBP, GSR, PTPMT1, NOLC1, KRT17, ERGIC1, RRM2B, NENF, VDAC1, UQCRC2, IQGAP3, SMCHD1, ULK1, PBDC1, AP2M1, ATP5F1C, TFB1M, EXOC4, EIF2B2, ALDH4A1, RCC2, RACGAP1, AFDN, FOXRED1, PTRHD1, AURKB, NSF, C1orf198, RPS6, VGF, NAE1, NUP54, RPRD1B, NHSL1, MTHFD1, RRM1, WIPI2, EIF4B, ACTR1A, AACS, HNRNPM, CNN2, MCM4, POLD1, C1orf116, TMEM205, ATAD1, TPD52L2, TMEM38B, H1-10, TRIR, MACF1, CASP14, MAN1B1, SRPRA, SFN, ZFR, KRT18, MSL1, YARS1, MYO1C, NFS1, PHKA1, PEX3, CYBC1, SIN3A, CHMP1A, LYPLAL1, PRDX3, VPS36, GAR1, SCGB1D2, USP24, SOD1, MANEAL, KPNB1, LYSMD2, PMF1, STARD10, LYAR, PRB1, LLGL2, NOL11, EXOSC8, STIP1, DDX54, SHMT2, NAA50, SERPINB12, PAFAH1B3, IQGAP1, PFKL, FKBP5, UBAP2, HSP90B1, TBCB, TRMT1L, HPRT1, PSAT1, PEX5, ISCA1, CSE1L, ATP5PD, ARRB1, FAM120A, PPAT, FLNA, EIF3J, MDP1, PRDX4, ARHGAP18, P4HB, BCAP31, LDHB, KIF23, KRT14, ESRP1, LBR, SNX5, NLE1, PHF8, FAM241B, SPAG1, SH3GLB1, BUB3, SNX6, CLTC, BIRC6, KHSRP, DHCR24, DPM3, GATB, NUDT19, ACADM, NUDC, OGT, EPS8L2, RARS2, HSD17B7, AKTIP, PEBP1, ANXA4, DNM2, SERPINB1, MYH9, OSGEP, UBE2H, SAMM50, ACO1, A2M, EPHA2, CLPTM1, BBX, DOCK5, KYAT3, BICD2, CHAMP1, NUSAP1, PCYT2, CDC37L1, CLPB, TRIM25, ATP5ME, CHMP4C, PSMD6, SNCAIP, ALDH6A1, PELO, LMNB1, MVK, XRCC5, EPHX2, FLNB, MAD1L1, DCAF13, JPH1, ME2, MARK2, DIMT1, TFAP2A, CRYL1, PEA15, KRT71, UBE2K, DHX37, KRT9, ABCD3, PABPC4, NFIC, TELO2, PDLIM1, GOT2, ACTN4, GPD2, TCEA2, NUDT1, SERPINA12, ATP5F1A, THOP1, RELCH, LSM7, TPMT, FAHD2A, SLC27A3, H1-2, DUS3L, SERBP1, SEPTIN2, CTSC, ECSIT, ATP6V1E1, TOX4, PDPK1, AKT1, SUB1, FAH, NKRF, EIF3I, POLRMT, TBC1D15, KRT77, MCM5, VCP, HMOX1, HACD2, DLD, RPS6KB2, ELP3, DPH6, SCYL2, TRMT5, SPOUT1, PODXL, DNAJC13, GBF1, CALR, H2BC12L, POLR1C, C1orf122, LACTB2, NDUFS2, DAAM1, MAPKAPK2, CORO1B, ABHD16A, HMGCS1, MRPS23, SAE1, MVP, POLR1G, GGPS1, PON2, RAB35, ATAD3A, GMDS, NOP58, ELOC, GALM, BLTP3B, KRT6B, YES1, HDLBP, EMC1, HPGD, BCL2L12, HARS1, CISD2, SPATA20, AHCTF1, PAICS, WDR5, ABCF3, PLRG1, YWHAZ, OXSR1, COPS8, PNPT1, PPP6C, COMP, ZC3HC1, NOL7, OPA1, NAA25, BAG5, LARP4B, APOA4, HAUS4, HYOU1, DR1, ARIH2, HECTD3, HSPA1A, CYCS, LRCH3, NAP1L4, POLR1D, DHX9, KRT19, PPM1F, PSME1, HCCS, PDCD6IP, FLNC, SMC3, RB1, STAT3, PIGS, RABEP2, ADAM9, PGM3, SLC25A20, GPHN, KPLCE, CTTN, DCAF7, SIGMAR1, SH2D4A, SNX9, AFP, IPO8, RUVBL1, USP14, GUSB, IFT81, EEFSEC, DENND1A, MVD, PTGES, ALDH1A1, ZNG1A, CCNB2, HNRNPLL, CDV3, PLEKHA6, TRMT1, FDPS, RRP9, POLR2C, BSG, MTA1, RPL8, ARCN1, ARAP1, DLAT, SEPTIN8, ELAC2, MON2, CANX, RANBP2, ATM, RIOX2, NQO2, CDCA5, TUBA1A, IQSEC2, TUBGCP2, MRPL13, GLT8D1, MRPS10, RPL18A, MLH1, TMEM9, ELP2, CFL2, DDX3X, JUNB, CCZ1, DDX1, CCT5, CHD4, TBCD, EMC3, LRRC40, PSMB7, DDB1, SRSF3, RPS7, ENO1, CCDC124, EEF1B2, WDR18, IDH2, AASDHPPT, RFC5, SOD2, TMOD3, AGPS, THOC1, POLR1A, SMG8, PEX14, UFC1, MCM2, CPA4, COPA, OXCT1, PEX13, EXOSC4, UBA1, HM13, C1orf167, STK39, MAGEA2, CRELD1, CUL1, KIFBP, DAD1, KPNA3, HSD17B4, MCM7, ATIC, CBX4, VPS28, HNRNPR, ANXA5, TSFM, ATP5MG, HNRNPL, ARPC2, TIPRL, ECHS1, MRPL3, CD2BP2, POLD2, FBL, MRPL44, M6PR, PA2G4, TXNRD1, NIT2, MSN, DOCK1, KIAA2013, SLC25A28, AKR1C3, CDK4, HK1, RAB5B, QDPR, MCTS1, GDAP1, USP47, IVL, RPP30, RABL2A, COQ5, DNAJC10, TCOF1, EIF2S1, INTS12, SLAIN2, SEC61G, WDR33, S100A2, ERLIN2, SLC25A3, DNAJC3, ARHGEF7, HACL1, MRPL14, GLUD1, AGR2, CEP290, SPRYD4, RANBP1, CLN6, ISYNA1, ITPK1, SHMT1, LSM14A, BZW1, DNAJC7, ACTL6A, TGM1, DSC1, ACLY, KDM2A, ACAD10, ANXA1, MYCBP, PRDX2, RBBP7, RBCK1, YBX2, PUM3, ALCAM, MT-CO2, PSMD12, SPRR3, WDR12, STMN1, PRH1, TGM3, PDXK, RAB3D, ADD1, RUFY1, ATP1B3, IMMT, XRCC6, PRKCD, ILKAP, SERPINB5, ATP6V1C1, SBSN, THUMPD3, PNO1, PSMB5, ARHGAP5, GPI, SSX2, SDSL, NUP210, PSMD8, KRT10, CCT4, NUP107, CPSF1, PDCD11, ZW10, APRT, TBCA, PSMB6, RPP38, LGALS7, XAB2, SNX2, CDT1, TKT, JUP, RABGGTA, HSP90AA1, GOLM2, THOC6, IRF2BP2, TLN1, SGPL1, MAT2A, TRIM56, SHTN1, XPNPEP1, IRAK4, FLII, UTP3, ITGB6, POLA1, TRMT6, STAU1, EMC7, MRPS16, NAXE, STX12, FLG2, TATDN1, HEXB, CPOX, GINS3, UBL4A, PYROXD1, PLEC, KRT16, COXFA4, ACBD5, NOTCH1, RFC4, OSTF1, SRSF9, ENSA, MAD2L1, PIN1, EIF4A1, UBE2N, DHX16, RAB13, CSK, CLPX, MRPL19, CST6, NADK2, AHSA1, SUMO2, PARP1, MAP2K4, NUCLEOLIN, CAND1, HEATR5B, WAC, NUDCD1, CSTF2T, SYNCRIP, NOMO1, MYEF2, PIGR, COQ4, ATP5PO, FUS, DDAH2, NCEH1, EXOC1, TMEM167A, PLTP, HSPA5, CALM1, CLIC4, CDK5RAP3, MDC1, TFAM, PSMC5, EIF2B4, MBIP, ORC4, DGCR8, RPLP2, GTF3C4, LMAN1, FLOT1, SHOC2, SUCLG2, ARL2, PLEKHA5, METTL14, ACAA2, LRRC47, KRT2, GALNT2, PDIA4, PGD, TMX1, ATP6V1A, EIF3E, CARS2, NAPG, RPS5, IVD, HSP90AB1, PLIN3, NFXL1, CLIP1, RRAGC, SEPTIN7, ACADVL, PTGR3, RPS9, TUFM, CKAP5, PSMD9, NDUFAF4, ALDH3A2, TUBGCP3, SARNP, DDOST, ELAPOR1, PPCDC, G3BP2, CLU, PMPCA, NUP85, WASL, MSRB2, TMEM209, CSTF1, MCU, MTPN, RPL35A, CDSN, SCP2, SCAF4, RPL4, CBR4, DPP9, CDC20, AAMP, PHB2, SNX1, COA7, PSMG2, PRMT3, EEF1A2, MAGED1, ITGB1, PTPN11, DDX50, MYL6, HSDL2, NDUFA11, LARS1, RPL6, NEDD4L, KRT5, AK2, CEP170B, PDCL3, DDT, NCOA5, FTH1, NUP133, EIF2B1, NDUFAF1, TARS2, MOCS3, BCAS2, TKTL2, GNL3L, RBM27, TOP3A, ABHD12, KPRP, ARIH1, KMT2A, VRK3, RRM2, CPT2, ATP2B1, CDC37, DDX17, TWF1, LIG3, HSD17B11, CHID1, RBM3, DLST, EDEM3, USE1, ACO2, TCAF1, GLYR1, YBX3, NSMCE3, MAPRE3, PSMD3, NDUFA10, MT-CO3, NIBAN1, DGKA, PPIA, BHLHA9, SETD3, POM121C, NUP58, NCLN, PRKAG1, PSMA3, MGME1, SAMHD1, CPNE3, ACAD8, MCM3, CCDC154, HNRNPAB, FXR1, ACSM3, SELENBP1, RAB7A, PFDN5, AP3S1, LRSAM1, RNH1, GPN1, LRRC8A, SERPINB3, KRT80, AHCY, PPWD1, NCBP2AS2, NCAPH, KDM1A, KDM5C, ASAH1, OGFOD1, VIPAS39, HRNR, SNX8, CAPRIN1, PMVK, PCGF2, ARFGEF3, ENOPH1, AARSD1, NSUN2, DIS3, SNRNP200, CALML5, PRPF19, SRXN1, RAB1B, NFKB1, JAK3, KHDRBS1, ADSS1, EEF2, ERF, PRPF31, YIPF5, TMEM165, COQ6, SNW1, VAPB, CNOT9, CNDP2, SFXN3, EIF2A, LRRFIP1, ISOC1, PPT1, RPL13A, CAP1, RPIA, NCDN, FXR2, DHRS4, PGRMC1, GART, STXBP3, UTP4, PFDN2, ZMPSTE24, EXOSC1, PFAS, STEEP1, UHRF1, DCPH1, APOE, RBM47, DDX47, ZC3H14, CDC73, PKP1, KATNAL2, NPM1, C3, DHX15, HIGD2A, UBE3C, ATP6V1B2, DOCK7, PRKCA, RAB3GAP2, PKN1, GSTO1, CTSD, RNF14, LMF2, PCLAF, HADH, APOO, SMG7, URB1, DPM1, EXOSC2, AVEN, STAT5B, STT3B, HNRNPU, PTGR2, GTF3C3, STOM, ROCK2, NECTIN2, AGK, DYNC1H1, LSS, BAZ2A, LAMP1, HACD3, LUM, ELAVL1, SF3B3, KNSTRN, PHKG2, TSPO, UBE2Q1, GSS, NUP98, PPP1R2, APEH, SURF1, GTF2I, DOHH, DPYSL2, MRPS22, ARF5, DAG1, SLC25A5, CREB1, HSD17B8, CSDE1, GSK3A, DNM1L, LAMTOR1, PRPF8, CTSH, FIBP, CGGBP1, EDF1, HNRNPH3, KIF1A, GLO1, IREB2, STMN2, GTF3C5, AK3, MAOA, RPS8, UBE2M, DDX5, HSPE1, GDI2, UBE2G2, PFKM, GSDMA, GLE1, ACADS, WDFY1, ZC3HAV1, OIP5, NCSTN, TACO1, ASNS, MLEC, PCCA, METTL1, TUBAL3, KRT13, ABCE1, HADHB, LMNA, RFTN1, ARG1, PDHX, AIFM1, HEATR6, DSG1, TMEM11, SSBP1, NECAP1, LMNB2, HSPB6, PYM1, TBC1D5, RCN3, AK4, MYO19, SPTAN1, ANAPC7, ACAT1, CUEDC2, CMAS, SLC25A1, EMD, CCDC22, FBXO42, ZMYM4, DKC1, FKBP4, S100A14, FARSB, TBL3, COMMD2, TJP1, PRPF39, PPFIBP1, IAH1, RHOC, NHERF1, ADK, PPP2R1A, PSMD13, SMARCA5, POLE, CNPY2, ATAD3B, MPST, OAT, ITIH4, TECR, GMPPA, PON1, ANKRD16, AGAP3, CPSF3, RPL7, PREB, MRPL41, OGN, NOB1, FERMT2, PIAS4, PCNP, UMPS, SAP18, GPR180, PAFAH1B2, RCC1L, CSTB, ERH, DSG2, DHRS7B, SLC27A4, CRKL, RAD23B, RTCA, IK, DPYSL5, SCYL1, MAEA, NPTN, TYMS, BAG3, MAPK14, UGDH, ZZEF1, CAMLG, ERI1, DECR1, PTPN23, SMPD4, MNT, LIN7A, ERO1A, SLC16A1, TDP2, GNAI2, CCDC167, HSPA4, TRIM3, RAB5A, PPM1A, NUP35, HSPH1, OXR1, TMEM126A, RAB33B, CSRP1, UBQLN1, CHMP2A, ATL3, PAFAH1B1, DSTN, CSTF3, BOD1L1, GOPC, MRPL47, DDX28, CCAR2, DSP, BCKDHB, GAPVD1, IGF2BP3, HEXIM1, COPB1, DERPC, RPL38, MTAP, CARS1, MPG, MICALL2, EIF4G3, CTNNA2, PHGDH, RPS25, CDC50A, HGH1, DCTN2, TRUB1, TMUB1, G6PD, MACROH2A1, STAT1, KRT79, PPP1R14B, GMPPB, APIP, PGLS, MTMR11, FKBP8, LRBA, DDX56, CMBL, CCT8, ATP1A3, POLR2B, ECH1, LARP4, OLA1, TCP1, SSBP4, DNPEP, CSTF2, DDX42, LPCAT1, ATXN2L, LONP1, POR, DICER1, MIDEAS, TTLL12, YME1L1, IPO9, TPD52, SF3B2, PRKAA1, VPS52, KRT4, UROD, VWA8, SMARCB1, HAL, RAB21, GALK2, NME1, CDC42BPG, FASTKD4, BAIAP2L1, CNP, TUSC3, FLG, NIBAN2, CPSF2, DDI2, USP5, NUDT9, ACSL3, MTCH2, STRBP, PRDX1, IGSF8, ARF4, AHCYL1, SPTLC1, MAGT1, STX8, CASP6, GFPT1, SNX15, AFG2A, FLAD1, ILF2, PLCB4, MRPL11, S100A8, FUBP1, TRIP13, USP39, XPO1, MRPS18B, BRI3BP, PRKCI, IGBP1, NDUFV1, WASHC4, SETMAR, ASF1B, VARS1, KRT6A, DMAC1, SLC25A22, EPRS1, COG4, MICU1, LTA4H, NHP2, PLK1, NVL, HNRNPUL1, ANXA2, S100A9, HSPA8, MDH1, PSMD2, PAPOLA, UQCRQ, RABGGTB, KARS1, PIN4, SEC61B, SUCLA2, GCN1, UTP15, EXOSC7, INTS1, CLIC1, RALB, ATG9A, TXNRD2, NAT10, WBP2, EIF4G2, CCT6B, SEC16A, POLR3A, POLR2H, CIAPIN1, PSMC4, TUBGCP6, RNF31, SBDS, LNPEP, SMARCE1, GSK3B, NDUFB10, GNA11, DSC3, PLCG1, ATP1A1, YBX1, ALB, BABAM1, DVL2, RBM12, KRT1, AAAS, GLS, OGA, FASN, TMPO, VDAC2, IDH1, CSTA, RUVBL2, COG3, SRSF10, VIM, CRNKL1, PRMT5, ALDH9A1, FABP5, EIF2D, VPS45, MIPEP, LARP7, DARS1, KLKB1, HAX1, AZGP1, RPL17, CCT6A, PRCC, XPO7, PAG1, HEBP2, DDX39B, FLYWCH2, WDR77, PSMD14, DHX36, EXOC2, ARHGDIA, CYP51A1, CARM1, TALDO1, MTHFD1L, GNB2, CAST, RCN1, SLIRP, STIM2, PTPN6, TCEA1, AARS2, RNF40, HIBCH, MBOAT7, SNAP29, H1-5, BRAT1, RARS1, BIN3, HPDL, DDX21, TARDBP, THOC3, TOR3A, TOMM70, GPX4, MOSPD2, ZGPAT, CTU2, ETFB, HOOK1, YARS2, LAP3, TSN, HNRNPDL, PTCD3, GLRX3, KRT78, PLEKHA7, AK1, PPP5C, PPP2R2A, SLC7A5, RAB28, SYAP1, BCKDHA, HSPB1, NECTIN1, EXOSC9, HADHA, POF1B, HBA1, USO1, QSOX2, SPRR1B, NDUFC2, HMGB3, CSNK1E, H4C1, IMPA1, LRPPRC, RAB5C, CDC34, DDX3Y, SUPV3L1, DCAF6, DUS1L, PUF60, AKR7A2, NQO1, CBFB, TPP1, HSPA13, RNF126, KNTC1, DNAJA1, GNAI3, DDX46, UPF1, RPL3, LGALS1, EPPK1, ACTR3

Column: 12943_2025_2320_MOESM5_ESM.xlsx-S4_03_DEPs-Genes_1; 12943_2025_2320_MOESM5_ESM.xlsx-S4_03_DEPs-Gene_1
Genes (1239): RPA3, HNRNPU, SCARB2, KRT85, NAT10, SEC61B, CIB1, HARS1, ATP6V1C1, CD47, COPB1, ACO1, GMPR2, NPTN, PRPS1, FARSB, WDR1, HCCS, CSE1L, ATP6V1D, NSD3, CD99L2, CRNKL1, TRMT61B, AUP1, PTDSS2, PFKL, CHID1, TPP1, COX6C, ITIH2, KRT6A, GTF2I, AGAP3, PTCD3, NDUFS2, PUF60, POLR1F, ATP5F1A, RELCH, HDLBP, PABPC1, UBE2J1, ADSS1, COX4I1, CSNK2B, AK3, DDHD2, DLAT, SLC25A20, MAT2A, GPHN, MFN2, GPX4, TJP1, SORD, MTA1, TARS2, MYH9, OPA1, NCBP2, ATP5F1C, ORC4, ACADVL, ANXA4, MT-CO3, KARS1, DNPEP, NUP98, UTP4, CCT6A, HSPA5, ARF4, GGT7, PHB2, AURKB, EPHA2, PMF1, MCM7, RASA1, CLASP1, HINT2, DSC1, MRPS22, POLD1, LIN7A, DECR1, PTGR2, AIMP1, NLE1, NDUFV2, ATXN2L, GFPT1, TP53BP2, TBCB, TATDN1, IGFBP2, DUS1L, LMNB1, ZHX3, CSNK2A2, AGK, PFDN6, GNB2, TRAPPC3, SF3B2, GLYR1, NUDT19, STRBP, MLH1, MRPS9, TBCD, TMEM126A, ITPK1, BCAS2, TYMS, ABHD16A, POLR2B, PPCS, APEH, USP24, CEP85, EIF2A, EPRS1, AK1, MYOF, SMCHD1, TUFM, CPNE1, CSTA, BAG3, NUP210, THOC1, RDH11, AARS2, OAT, CTSC, POR, KIF2C, PRPF6, RRM2, TMED3, RAB18, RANGAP1, RNF167, MAVS, HMGB3, FKBP5, KRT14, GPR108, FOXP4, CPA4, NDUFS1, IPO8, SLC16A1, LNPEP, LETM1, GLRX3, LOX, PEX6, TRIR, SBDS, CCT4, EPHX1, IVD, RPS6, TBC1D5, CD2AP, DOCK5, MAPRE2, MTAP, MON2, SCGB1D2, ACTR2, CMBL, CSTF3, PRMT5, LARS1, VPS36, GMPPB, SSB, SCYL2, ACAD8, EIF3I, NAPG, UTP20, NAPRT, NOB1, DNAJC3, ESRP1, PCNP, CNOT2, PMM2, EXOSC9, RPS6KB2, RFC4, SSR1, SUCLA2, CTSB, CHMP1A, TIPIN, HSPA8, PRPF39, COMMD8, GTF3C4, DDX3Y, DYNC1H1, CTSH, AP2M1, ABHD12, ATP2B1, SAP18, RBM7, LRRFIP2, PIAS4, FIBP, PEX19, NAGA, HSPA1A, KYAT3, RIOX2, SUZ12, WDR18, CLPX, VAMP8, HSD17B12, UPF1, ZFYVE16, C5orf22, NSUN5, CDKN2C, COPA, PUS7, ARL2, SYNJ1, JCHAIN, MTOR, DDX3X, SHTN1, PEF1, FLOT1, AZGP1, AFG2A, ELAPOR1, FERMT2, OTUD7B, RPIA, MRPS27, HSD17B8, CBS, OGA, NIPBL, PBK, H2BC12L, ITGB6, MTHFD1, TXNDC12, ATOX1, MTREX, LGALS7, SAMHD1, SMPD4, IDH2, RAB3D, UQCRQ, LUM, UBAC2, ZMYM4, CUL1, KIF1A, C1orf198, ACADSB, TKT, DSP, TWF1, DHX36, CDK2, ZHX2, MRPS5, LRRC8A, DDX17, SH2D4A, LRPPRC, DR1, ANKRD17, UBE2T, ZNG1A, CSRP1, COG4, PET100, PRAF2, C1orf116, OXCT1, ILF2, DYNC1LI2, HMGCR, NAA25, MRPL38, DIABLO, RBBP7, VCP, EIF2D, SND1, C11orf68, CCAR2, ERI1, WDTC1, RRM2B, ACACA, SYAP1, DDAH2, PABPC4, BTF3L4, MRPL11, DLST, TLN1, FAM3C, ANXA2, GMDS, DENND1A, KRT79, HNRNPR, CSTF1, ACAD10, MRPL47, FLII, XRCC5, SRPK1, ROCK2, IREB2, YARS2, CIAPIN1, XPNPEP1, NDUFA12, ANXA5, AASDHPPT, ELAVL1, SPRYD4, LARP7, DKC1, PSMB5, SAMM50, NUDT9, WASHC2A, PDCL3, GBF1, DPYSL2, SLC25A25, GLT8D1, TPD52, PSAT1, MPZL1, TRIP13, NUSAP1, CDC73, GGCT, HNRNPDL, DDX59, ITPA, VDAC2, CPSF1, EIF2S1, AHSA1, DDX5, CARM1, PSMD13, TOR1AIP1, VRK3, CCDC93, DNM1, DOHH, IDE, CARS1, ALDH9A1, SNX6, HSPA9, PEX3, EEF1B2, ATP5PO, ZFAND6, ISOC2, DDB2, MSN, TEX264, DSG1, SLC29A2, ESS2, WDR12, LMF2, PCMT1, SPCS3, MRPL1, HECTD3, MIPEP, HSP90AB1, RUNDC1, ARF5, PRKAR2A, AARSD1, ESRP2, PGM3, SLC12A2, VPS45, CBFB, RABGGTB, PRR36, STX12, PAICS, PRKAG1, GINS4, CST4, ZNF324, MAP2K4, DNASE2, KLHL42, SOD2, RUVBL2, SRP14, GART, MYCBP, HK1, ACSL3, SF3B3, RPL14, UBR7, FOXRED1, ERO1A, DAG1, COQ7, LYSMD2, SRSF3, CBR1, NFKB1, MTCH2, TUBGCP3, NDUFA8, PGD, RAP2C, PLCB4, MARCKS, POLR1A, ARPC5, ACTR1A, ALDH3A2, STEEP1, HNRNPUL1, ACTL6A, RAC1, MAPK9, CKAP2, CORO1B, FN3K, JAK3, MICU1, DHX16, FOXK1, POLR3D, S100A14, SERPINA1, SCAF4, POLR3A, HACD2, RBM33, VAC14, FNDC3A, TKTL2, BLTP3A, BOD1L1, RNF181, FASTKD4, HEATR6, CDT1, OTUB1, MRPL37, PDE4D, AKR7A2, CDC42BPB, PCBP4, CAND1, SPR, GALM, LRSAM1, RBM14, HIGD2A, GMPPA, SGPL1, PSMD12, TBL1XR1, QDPR, CAP1, HSPB1, HYOU1, CDYL2, JUP, SMARCA5, RILPL1, PRKCD, PLTP, WBP2, PPP5C, SHMT2, NSUN2, MYEF2, NDUFA13, KRT16, ATP1A1, NASP, STT3B, SETMAR, BAZ2A, POF1B, CTDSP1, LBR, TRAPPC8, LTA4H, MOCS3, SAFB, ASB9, NEDD4L, GOT2, MVP, PRPF3, UGDH, S100A8, LONP1, ZZEF1, DDX41, CNN2, MYO1C, NLN, CETN2, TMED4, SERPINB1, FKBP8, SIN3A, LIMD1, KRT5, PMPCA, FAM76B, DNM2, UBA1, CENPU, PLEKHA7, KPNB1, RNF169, KIAA0319L, DDI2, DNM1L, STX8, PCNA, XRCC6, SON, RCN3, CYB5A, DOCK7, ATP1B3, RRM1, EWSR1, MDH1, UBE2G2, SFXN3, PTPN6, SRI, EEFSEC, SIGMAR1, ARHGEF7, RAB13, PCBP1, KDM3B, NUP133, PPIL1, GPD1L, DHFR, SNAP23, RPS9, NDUFV1, PAFAH1B2, ZGPAT, PPP2R2A, UMPS, NOTCH1, COG3, MCM3AP, PLPBP, RAB5C, COPB2, ZMPSTE24, CYP51A1, FUBP1, UBE2I, TRMT5, CCDC154, CISD2, SMG8, ASAH1, MMGT1, ACTR3, NDUFB5, ABHD11, TACC3, TMEM209, TTLL12, PTPN23, KDM2A, NOL9, PA2G4, GHDC, CLIP1, SLIRP, WARS1, GALK2, HCFC1, YARS1, CDC42BPG, TRIM25, RCOR3, PSME4, SSBP1, PDCD6IP, MLEC, PLPP1, TMED10, METTL14, KIAA2013, MAGED1, C3, AFG3L2, SEPTIN2, MRPS23, NIFK, DARS1, CHCHD4, CKAP5, COX7C, TMX2, TAX1BP1, GSS, GCN1, SRPRA, UBE2M, GPN1, EPB41L2, ATP5F1B, LSM6, COLGALT1, OXSR1, ADAM9, IRF3, LYPLA1, TAF9, POLE3, CTU1, KRT80, GDI2, DDX42, BLTP3B, PMPCB, ADRM1, DDX52, S100A2, DHRS4, TXNRD1, TSN, S100A9, DDX56, TRAF2, TUSC3, PSMB6, HLTF, SAR1B, GSPT2, OGDH, NCEH1, GAPVD1, SMARCE1, NOMO1, EPPK1, CASP14, DICER1, STAT3, NEURL4, EIF4G1, FLNB, TBC1D15, KIF2A, NFIC, FDX2, RPL8, CDC20, DHX15, LAS1L, EIF5A, STRAP, PPM1A, AACS, NUP58, SUPV3L1, LARS2, C1orf122, PRPF8, DAAM1, FLG2, MEPCE, HIBCH, ZG16B, NSMCE3, LAMP1, PMVK, RABL2A, TCAF1, QKI, MCM3, TRMT1L, EXOC1, ATL3, RETSAT, PCBD1, MNT, TNPO3, EXOSC7, HSPA6, STK3, UBE2K, TXN, HINT1, VAPB, EEF2, CLU, C9orf40, PPFIBP1, ECH1, DNAJC13, BZW2, HAUS8, C10orf88, SMC4, DPH6, C5, NUDCD1, FBL, CPE, UBLCP1, PTPN11, CDV3, POLE, SLC27A4, PTRHD1, TAGLN2, CPSF3, HSPH1, IVL, LRRC40, A2M, SGTA, NOLC1, COQ6, FLYWCH2, AAAS, SUGT1, MBOAT7, PKN1, RNF14, AKT1, RAB5B, ELMO2, GUSB, NRBP1, SH3GLB1, CNDP2, CISD1, PTGR1, HADHB, C18orf32, MCM4, HSP90AA1, SCIN, KRT18, MCU, PELO, RPS4X, UQCRC2, GSDMA, IQGAP1, WIZ, PIGS, ITGB1, THOP1, NCOA5, TRUB1, CSTB, VWA8, DCK, PINX1, RAE1, GNAI2, EXOSC2, POLA1, DDB1, TOP3A, RAB3GAP2, PDCD11, EIF4G2, YIPF6, SNRPA1, SRSF10, VPS13A, STXBP3, BSDC1, AHCYL1, SPOUT1, EXOSC10, MAD2L1, TBC1D8, H2AC18, M6PR, CCT7, VDAC1, PAPOLA, GSR, ITFG2, PRAG1, EIF3C, CREB1, CDC37, CYFIP1, ESYT2, COPS5, LYPLAL1, VASP, NADK2, OGFOD1, TGM3, IAH1, PON1, NIT2, HPRT1, UHRF1, ECM1, YBX1, OCIAD1, CRBN, NTMT1, CCT2, RRAS2, NSF, RAB35, UBQLN4, FLNA, BAIAP2L1, NECAP1, THOC3, NCLN, AVEN, PIN1, RNF214, EIF2S3, DHCR24, PTPN1, USP14, ALDH6A1, ABI1, SP1, FARSA, PIK3R4, TRMT6, ISOC1, RANBP1, RANBP2, UFC1, KRT1, RNF31, PRDX1, RUFY1, SLC35B2, CTSD, PCGF2, FAM234B, RAB5A, RBM4, SLBP, SPRR1B, CCDC167, HACL1, DUSP3, LARP4, FAH, ACLY, GTSE1, MAPK14, LRRC47, SYNCRIP, EFL1, HEXB, CDCA5, KRT6B, PTGR3, GSK3A, IMMT, RRP9, VTI1B, PCLAF, KRT17, SSU72, METTL26, APRT, HSP90B1, RPL18A, MRPS16, DOCK1, JPH1, TRMT1, ITIH4, CFL2, DPYSL5, CHAMP1, GATB, MRPL14, EEF1A1, IDH3A, HSPA14, CARS2, STX6, PDXK, G3BP1, DLG4, CNOT3, FKBP4, CPOX, RPLP2, PTPRF, PRDX4, MARK2, SSX2, ARRB1, ARHGEF12, GOPC, IARS2, DSG3, PLEKHA5, DDOST, DCAF7, WDR4, EIF3D, USO1, RB1, GEMIN8, RNF40, PCCA, NFS1, CNOT9, ATP6V1B2, PAFAH1B3, POLDIP2, NOL7, RALB, LMNA, BAG5, SPTAN1, ERLIN2, SUB1, CUEDC2, NUDT1, KHSRP, EIF2B4, CCDC22, DSC3, USP47, RPS3, ATAD3B, POP4, DCTN2, GLA, KIFBP, RUVBL1, DDX39B, YWHAZ, TMA7, ARAP1, HNRNPK, GGT1, NUDC, CCT8, INTS1, IK, SELENBP1, CSTF2T, UBAP2, CPSF2, DLD, PDPK1, DCPH1, NDRG1, DPP9, STAU1, MICALL2, ERF, SLC7A5, RCC1, FH, ZWINT, PSME1, MPDZ, ARVCF, AKR1C3, CPSF4, PSIP1, MYO5A, TMX1, RPL27, RTRAF, LSS, SUCLG2, CCDC126, ZFYVE19, RHOC, ARL6IP5, TMTC3, EIF5B, PSMA6, PSMD14, TCP1, BICD2, SETD3, ELP3, RPRD1B, MRRF, CPT2, OGT, ECHS1, VARS1, BRAF, SUCLG1, REEP5, ATP13A1, ACADM, YME1L1, PCYT2, PARVB, PHF8, SPATA20, RPL23A, DHX9, SEC23IP, BCAR1, EPS8L2, MOSPD2, RBCK1, VIM, SKIC8, PARP1, MPST, ALB, IMPA1, BTF3, CCNB2, SNCAIP, LARP4B, KATNA1, MCM5, PON2, HSDL2, RPL6, EEF1G, LMAN1, MCUR1, SNRNP40, LIG1, NAE1, HTRA2, KPNA6, ALDH1L2, DDX28, ABCE1, SNX9, HNRNPLL, DNAJA1, NCAPH, YAP1, DMAP1, ACADS, CS, NIBAN2, LLGL2, SNX5, SLC25A5, CLTC, GGH, STAT5B, GTF3C5, RAB33B, PM20D2, PVR, BUB3, SERPIND1, RPL13A, CCT5, TMA16, C5orf24, BKGD, ZNF622, NELFE, MIDEAS, AGO1, FBXO42, MYO1D, ENO2, ZC3HAV1, CYB5R1, LTBR, TAF8, OSTF1, PRPF19, ASF1B, SNRNP200, SMTN, PRPF31, ATAD1, ETV6, ATIC, ACAP2, PFKFB2, DDX54, CALR, FRRS1, PTGES, SDF4, HOOK3, THUMPD3, ELAC2, TPMT, LYZ, SPINT2, PREB, TPM1, CYP20A1, PLRG1, SCO1, VIPAS39, ENOPH1, CSTF2, KCTD15, HSPD1, MAD1L1, AIFM1, PPP1R7, CRAT, PNPT1, PSMD6, COQ5, G6PD, HEXIM1, LDHB, FABP5, SLC25A28, P4HB, RHBDD2, DDX27, MDH2, FOXJ2, CHRAC1, EXOC2, QSOX2, IGF2BP3, MACF1, CCDC51, PSMD2, SERPINB3, YBX3, ILKAP, RABGGTA, GPKOW, BCS1L, GPD2, HSD17B4, DDX1, ETFB, STARD10, SCYL1, VDAC3, ATG9A, CHDH, GBE1, MINPP1, RBM12, LRBA, XAB2, IQSEC2, FAM120A, INSR, PGRMC2, UBE2N, EIF2B1, ACAT1, MAGEA4, NSL1, HSPA13, PSMA1, EMC6, PDHA1, AFDN, ABCF3, GPI, HADH, WDR33, HNRNPH3, NOP56, CSDE1, ANKRD16, YWHAQ, RPS8, AHCY, RAD23B, RTCA, MANEAL, STAT1, ACTN4, HM13, GLUD1, VPS25, NVL, F11R, PTAR1, KRT9, PSMC5, ATAD3A, SHOC2, PDIA4, NUP50, SEPTIN7, PUM3, ZC3HC1, LMNB2, GNS, EXOC4, COMMD3, MCCC1, MORC3, LIG3, MAP2K2

Column: 12943_2025_2320_MOESM5_ESM.xlsx-S4_03_DEPs-Genes_2; 12943_2025_2320_MOESM5_ESM.xlsx-S4_03_DEPs-Gene_2
Genes (1247): EPHA2, PPHLN1, DHX15, CCT5, HNRNPA0, PSMA1, DDX47, HMGN1, APOD, CASP14, GSTO1, PIN4, TRMT1L, CDYL2, SCYL1, GPHN, HGS, RAB3GAP2, MPC2, ATL3, MCCC1, SRPK1, VAPA, BLTP3B, CPT2, SSBP1, QKI, CSDE1, CHMP4B, PFKFB2, EIF4G3, GCN1, ERI1, TDP2, SUB1, SAP18, VRK2, IARS2, BIRC6, TRAF2, STIP1, MCM2, LGALS7, GSPT2, TACC3, SNX6, DSG2, PTGR2, CPNE1, ALDH1L2, DSP, BOD1L1, TBC1D8, UTP3, SGTA, EEFSEC, QTRT2, ASF1B, CROT, CSTF1, COX7C, OGDH, INTS3, AHCY, NOL10, PAFAH1B2, SEPTIN7, DDX17, IGBP1, PDCD6IP, CMBL, FOXRED1, NFIC, PCNA, CSK, LIN7A, CORO1B, BZW1, PARP1, NSMCE3, PEX5, HINT2, POLR3A, NUSAP1, SLC25A1, EIF2B4, TRMT6, UBE2S, NECAP2, MIS12, SSX2, STARD10, TBC1D5, POLD2, C6orf132, TOMM70, ACSL3, HEATR5B, USP5, CPOX, SLC25A28, LDHB, ACAP2, RAB11FIP1, TRAPPC3, SHMT1, DNAJC7, POF1B, ABHD16A, PRPF6, RAD23B, TSFM, DLST, HARS2, L2HGDH, MPG, SET, DEF6, FOXK1, NDUFA12, SEC61G, ACADS, RAB28, GFER, FOXJ2, HSPA8, PDPK1, SLBP, UQCRC2, FIBP, SPTLC1, EMC2, UBE4A, AFG2A, KRT79, CLIC1, ENO2, ME2, DDX3X, S100A16, SPATS2L, MAPKAPK2, YARS1, FMR1, NUP107, NAA10, THBS4, CBS, RBM15, ANXA2, VCP, CS, KRT1, MSRB2, RTF2, PRPF31, PSME4, ARPC2, IRAK1, CSRP1, GALNT2, WDR1, LMNA, HNRNPC, RANBP2, NR2C1, NAA50, GNB2, NUP58, PSMD9, FDPS, RPP30, ATP5F1B, PCCA, ZWILCH, VARS1, VDAC3, FARSB, HSPA13, NT5DC2, SERBP1, TARS2, PLPP1, ELAC2, AIFM1, OGA, OSTF1, POLR3F, AP3S1, CUL4A, HSPA5, ISOC1, DHX16, AAMP, ARFGEF3, GATB, CHMP1B, PON1, HCCS, NDUFAF5, ITIH4, DSG1, GSDMA, KIF1A, ATXN2L, AARS1, RACK1, USP39, RANBP1, LBR, EEF1B2, LACTB2, LRRC47, DNASE2, ITGB6, PPAT, SGSH, KARS1, SMG8, KRT16, AFP, ZNF503, PLK1, NDUFV1, CHMP2B, LOX, ISYNA1, RYBP, FAM76B, CASP6, TPD52, FARSA, RPIA, CFL2, TIPIN, RBCK1, VWA8, MIDEAS, PRKAG1, FXR1, BKGD, RPS4X, RRM2B, MICALL2, NUP42, PMPCA, PLXNA1, ADPGK, EDF1, PAFAH1B3, EXOC2, RBM8A, RAB5B, MAP1S, CUL1, EXOC1, EIF4G2, IMMT, TXNRD1, TUBGCP6, LRPPRC, SMARCE1, NUP54, NHP2, MAEA, COG3, CNOT9, HLTF, S100A9, CLTB, FXYD3, TUBB2B, SLC25A5, PRPF8, EIF3I, SNX9, ATIC, SEPTIN8, SLC27A4, SELENBP1, SLC29A2, XPO1, VDAC1, FKBP5, DYNC1H1, PMS2, ADRM1, DCAF7, PPP4R3A, CKAP2L, KDM3B, ANXA1, PTEN, CLPX, RABGGTA, MAP2K4, RPL38, MCAT, RNF14, UBLCP1, FLII, MRPS6, EIF3C, DCTN4, EPPK1, PRRC1, RPL27A, XRCC6, TADA2B, GHDC, PARVB, DKC1, SNX5, ATP5F1C, CYP51A1, KIAA2013, MSL1, GMPS, DDT, CD44, SMPD4, RAB13, DDI2, STK39, CYCS, TMEM38B, LYZ, ARPC4, AFG3L2, ALDH18A1, PRKAA1, SPRR2D, SEPTIN10, RRP9, HDLBP, PCCB, LRBA, VIPAS39, ALDH9A1, INTS1, USP3, TMOD3, FAM241B, GLT8D1, MMP15, VIM, GMDS, RELCH, HRNR, ECM1, RHOC, MRPL13, NPM1, DGCR8, GOLGA7, ZFR, ZMYM2, C1orf116, TP53BP1, VAMP8, IARS1, SPAG9, ETFB, MRPS35, POLR2C, MTAP, PTAR1, G3BP1, MRPS10, CCAR2, ARHGEF7, GTSE1, M6PR, CTTN, CTSD, ZFYVE16, ATP5PD, CNN2, RAB8B, SUCLA2, NVL, NOB1, PSMD12, ACP1, DCTPP1, IPO9, MRPL47, DUS1L, PPFIBP1, TMEM205, ZBTB21, OGFOD2, ACSM3, IPO8, BCAS2, HSPA9, GLG1, ALDH6A1, DPM3, NDUFA10, OXR1, HACD3, EIF2B1, RPL3, DDX56, POR, FASTKD4, COBLL1, GGH, DPH6, ZZEF1, ATP2B1, SPTAN1, TPD52L2, TRMT61B, JUNB, SUCLG1, ACSS2, EIF3A, POLR3E, EPRS1, ACTR3, PPA1, PGM2, TPP1, PSMC4, AP1M2, BAG6, TWF1, ATP6V1E1, DOHH, UTP15, SEC61B, CKMT1A, AUH, DSC3, IMPACT, HSP90AA1, STAT3, RRAGC, NAT10, CAPRIN1, GPX4, CLN6, KNTC1, NECTIN1, ZGPAT, MCM5, YBX3, CRNKL1, CSNK2B, TUFM, MBIP, OAT, MRTFB, PLIN3, GSS, EXOC5, NUP133, POLR1F, RPS6KB2, NHSL1, CTSH, GMPPA, PSAP, LIMS1, DIABLO, MARCKSL1, C9orf78, RAP2C, ADSS1, GPR180, ALYREF, PIN1, POLD1, EIF4A3, UBAP2, GTF3C4, NADK2, NAXE, DENR, RPS3, STX7, KRT17, PRPSAP2, DNAJA1, VPS52, CPNE3, HSD17B8, DNAJC19, SLAIN2, ATAD1, GPR108, NCLN, S100A14, TUBGCP2, CPSF1, PACS1, MTREX, ACACA, MRPL1, DPM1, PRDX1, HM13, NECAP1, ING5, USP47, PEA15, KRT18, MTDH, COMMD2, PGGT1B, LSM7, MRPL44, MMGT1, MCCC2, ACADVL, DOCK7, KRTCAP2, RPS6, WDR77, C6orf47, CLPTM1, MYEF2, ZHX3, CPA4, BCAP31, PUF60, RAB1A, EEF1A2, TOM1L1, P4HB, MRPS22, MON2, MMAB, UBQLN1, ADISSP, OLA1, TGM3, ACADSB, ATP6V1B2, EEF1G, RAF1, SORD, USE1, HIBADH, CYP20A1, MAL2, SMCHD1, CCDC167, GTF2E2, CDK4, ERLIN2, MCUR1, ILF2, FLNA, ATL1, MYL6, UBE2K, NTPCR, BAG5, PRDX3, ADK, AK1, MRPS27, COPE, ALB, CANX, DCAF13, EIF2A, CLASP1, ZCCHC3, GNAI2, HSP90AB1, RALB, SLC7A5, CARS2, MPZL1, OGT, C9orf40, CHID1, EXOC4, DHFR, MTA1, MAOA, KRT14, DBNL, UCK2, CBFB, PUM3, CCDC22, MIPEP, RPE, HSD17B12, DDX1, TXLNA, DNAJC3, TBCA, RABEP2, MACF1, TRUB2, SH3GLB1, MRPS23, TMUB1, DPYSL2, U2AF1, EMD, MFN2, QNG1, HSPA1A, AAAS, SEPTIN2, PTGES, PLCG1, FUS, TPMT, ST6GAL1, TMED3, PPP3CA, ITIH2, DIMT1, SFXN3, DHX36, CISD2, YARS2, RCN3, PRUNE1, DCPH1, SRSF3, PPCS, EXOSC8, S100A8, NPTN, THUMPD3, UHRF1, SMG7, COMP, ATP5ME, FKBP4, AKR1C3, XPNPEP1, WARS1, LARP7, GSR, LRSAM1, HADHB, STX6, SHTN1, PCYT2, PCGF2, MCM3, ZNF326, SNAP23, PDIA4, PRDX4, HOOK3, RCN1, IDH2, DDX59, NR2C2AP, A2M, WAC, FTH1, AMY1A, TMX1, FLOT1, NDUFAF4, FN3K, CCT6A, PCBP1, SH3GLB2, FXN, RAB3D, CEP85, LASP1, ZBTB10, HNRNPUL1, CCDC154, SERPINB12, PLRG1, PIK3R4, MBNL1, CNDP2, ARCN1, RBM12, TRMT5, FLNB, METTL14, OSGEP, PIGS, POLR1A, HMGB2, LYAR, CDT1, UCK1, AMPD2, PFKL, PSME1, TCEA2, POLR1D, FOXA1, NDRG3, PHB2, LMNB1, OXSR1, CMAS, PLEC, PSMB5, EIF4G1, RPS7, STX8, LARS1, PAPOLA, NIT2, HARS1, PA2G4, FADD, SEPHS1, VPS50, SPAG7, ZMPSTE24, UQCRQ, KATNA1, GDAP1, LEF1, HEBP2, KIF2A, MUC5AC, ATP5F1A, CIMAP1A, ATAD3B, POLRMT, IDH3B, PSMC5, FAM120A, SNX4, CLIP1, COQ4, WDR5, UQCC1, EXOSC7, BIN3, PELO, DHODH, HEMK2, CHD1L, OXCT1, MRPL50, ECE1, PPP6C, PEX19, PFDN2, PSMD13, KNL1, AARSD1, RAB5A, SNCAIP, BCL9L, UBE2G2, MOCS3, SGPL1, KRT23, YBX1, MAN1B1, ILKAP, NOMO1, ESRP1, GK, FAHD2A, GDI2, QDPR, MTA2, TUBGCP3, ZPR1, KRT9, TMEM126A, SEC16A, RRN3, TMTC3, PLEKHA7, TNPO3, SHMT2, THOC3, GMPR2, PHGDH, HAL, RARS1, RDH11, EFL1, OPLAH, CHD8, LSS, RCC2, GALK2, SMARCA5, USP24, ZC3HAV1, MRPS28, ATL2, SCP2, CRKL, MRPL12, CRAT, MAPK9, CDC42BPG, FAM162A, NUP93, XAB2, MTHFD1, ACTL6A, FUBP1, DPP3, SBSN, NDUFAF1, NUP98, CNPY2, NEDD1, LARS2, RPS8, VMA22, ZNF324, DDX28, EXOSC1, TYMS, NUCLEOLIN, KRT19, COG4, MAPRE2, MOSPD2, STXBP2, PSMB7, FKBP8, KDM2A, PMVK, IVL, DLAT, NHERF2, MYO1C, PGRMC1, DPP9, PDXK, BCL2L12, SSBP2, UQCRB, MTCH2, TBCB, STOM, ACO1, NSF, PRDX5, MOB1A, CYFIP1, SRSF9, DCK, GSTM3, WASHC4, UBE2L3, APRT, PTPN1, BTF3, MRPL24, PPP5C, ALDH1A1, CPSF2, RBM39, KYAT3, PSMB6, HSF1, FAH, TPT1, RPL4, DSC1, NEDD4L, PNPT1, HGH1, ITPK1, GGT7, IGF2BP3, SIN3A, STRBP, RPL18A, NAP1L4, ACAA2, SPR, MSN, ABCD3, POLR1E, RUFY1, TLN1, GMPPB, CCT8, HIBCH, DUSP3, NUP210, ARL3, GTF2I, CARS1, KRT6B, UROD, KIFBP, TUSC3, RFC4, MVP, RCC1L, SNAP29, BICD2, IREB2, ATG9A, BBX, SCGB2A2, USP14, MAGEA4, HPDL, NUDT19, RPL15, EIF2S1, MLEC, HNRNPR, HACL1, MVD, GOPC, POLE, CALD1, SAMM50, DDX39B, JUP, DHCR24, AARS2, PGAM5, LLGL2, RPL8, HMGCS2, METTL1, BHLHA9, AGAP3, CLU, LRRC40, POLDIP2, DLG4, PABPC4, TRMT1, CIRBP, OGFOD1, RABL2A, NRBF2, MT-CO3, PPT1, XRCC5, STX12, IMPA1, HSD17B4, ALDH1B1, TMPO, ELOC, DMXL1, CD2AP, RNH1, SLC27A3, HADHA, WIZ, CSRP2, CHMP1A, ZNF185, ACTN4, MRTO4, CDC73, HADH, HK1, DDX42, MANEAL, ATG4B, WASL, RNF40, SLC25A22, DIS3, TMEM179B, CCT2, HNRNPH2, MAVS, DDX50, IMPDH2, C5, GDI1, HNRNPAB, MAT2A, ARL6IP5, SUPV3L1, AGFG1, HAX1, PRDX2, STAU1, NAA25, PSMD3, BSG, PHF8, TRABD, ORC4, G6PD, STT3B, ENOPH1, LAMTOR1, VGF, SCARB2, TUBAL3, CYB5A, PDCL3, TTLL12, ACOT8, POLR2B, CAB39, NAA30, VPS36, TBCD, UBA3, TXN, RANGAP1, PPP2R2A, ELAPOR1, MCM4, MGME1, AFDN, HMGB3, NLE1, PGD, NIP7, LAS1L, SETMAR, PGM3, NSUN2, DNM1, EIF4A1, ATOX1, C1orf198, TCEA1, ESS2, EIF2D, DMAC2, NCOA5, ACAD8, SERPINB3, COMMD8, GBF1, GLRX3, CKAP2, ADAR, CALM1, YWHAQ, PEX14, WBP2, SNRNP200, JPT1, NOP58, RNPEP, TBL3, CIAPIN1, LSM14A, NQO1, UBE2T, NUDT1, NUMB, FUBP3, LZIC, PPM1A, MCM10, HNRNPU, LUC7L2, RRM1, ERH, PREB, UBE2N, RCL1, PMM2, UGDH, CTSB, LAP3, CAPNS1, DDX19A, SPOUT1, STAP2, LIG3, CYB5R1, MTX3, PSMA3, MRPS5, SCYL2, CCNB2, TRIM25, PSAT1, KRT6A, PARK7, COPS5, CAND1, PEX3, DDOST, BAG4, GUSB, APEH, GLO1, ECHS1, HNRNPLL, EHMT2, BAIAP2L1, PIGR, ACADM, MCU, RPL13A, SSU72, IVD, PRKAR1A, USP9X, FLG, KHDRBS1, PLTP, DHRS7B, ATP6V1A, DNM2, PLEKHA5, EXOC6B, NUP35, CAP1, MRPL9, IQSEC2, PTRHD1, CD2BP2, TSNAX, UBE2I, RAB5C, RARS2, TXNRD2, TCP1, DDAH2, JAK3, DNAJC10, GLYR1, ANAPC7, RAB7A, DR1, DGKA, LNPEP, ATP13A1, RUVBL2, LTA4H, RPRD1B, COQ7, SP1, ATXN2, MYOF, TRADD, SSBP4, PDE4D, AURKB, PDCD11, RNASEH2C, MAD2L1, SNX12, HSPH1, COPA, ELAVL1, VPS45, QSOX2, CSTB, CSE1L, MORC3, VPS29, URB1, SYNCRIP, DHRS4, IQGAP1, ALDH3A2, PTPN6, PRKCSH, GFPT1, CHDH, PSMA6, CCT7, PPIF, AKR7A2, DECR1, ERO1A, DLD, NAPRT, SFN, PDLIM1, C3, MYH9, UPF1, USO1, SUCLG2, ZNF622, NAE1, ZC3H14, MTMR11, PLEKHA6, HSP90B1, CPSF3, RPS27, PRPF39, LMNB2, RFTN1, MLH1, KDM1A, RPA3, HEXB, LRRC8A, WIPI2, SBDS, AHCYL1, PAICS, WDR43, TMEM209, PRKCD, MRPL46, MMS19, SERPINB1, AASDHPPT, NELFE, SCFD2, ARRB1, NAPA, MCM7, ACTR1A, LMF2, VPS4B, AGK, PSMD2, ZNG1A, ZHX2, DHX9, KHSRP, TOP3A, RB1, MBOAT7, ACO2, COPB1, EPHX1, AK2, GPN1, HSDL2, SPC24, FXR2, MAD1L1, KRT10, GART, NUP62, PSME2, LONP1, ASAH1
